Paper: PMC10946865
Gene lists read by software from the paper's tables and supplementary files (Rummagene). Names were converted to human gene symbols, whatever the organism studied; row order is not kept.

Column: ART-74-1928-s015.pdf-0-Unnamed_1
Genes (11): COL14A1 ADAMTS8 TNC COL1A1 PPARG GAPDH FN1 ITGA2 CTNND1 HAS1 COL5A1

Column: ART-74-1928-s015.pdf-0-Unnamed_2
Genes (8): FN1 ADAMTS8 PPARA CTNND1 TNC GAPDH HAS1 ITGA2

Column: ART-74-1928-s006.pdf-1-THBS2
Genes (21): SELE ANOS1 ITGAL MMP13 MMP7 VTN MMP8 VCAM1 THBS3 SELL MMP12 SELP ITGAM ITGB4 CDH1 COL11A1 CTNND2 NCAM1 CNTN1 VCAN ITGA8

Column: ART-74-1928-s011.xlsx-Full_List_of_Genes-Unnamed_1; ART-74-1928-s011.xlsx-Upregulated_P_0_05-Esembl
Genes (1260): RHOB NKAPL ZNF724 COL15A1 H2AC17 AGTR1 HMGN4 TRIM61 ASPM H2BC17 MLLT3 EI24 ALKBH5 NDUFB2 SDC4 DHRS3 GCOM1 PABPC3 KIT ARPC4 SEMA3D PARD3B LRP6 PHF19 DIRAS2 IGFBP1 CNKSR2 MAMDC2 CCR3 YWHAB HMMR MASP1 MIEF1 CENPF FBXO44 RAB2A IQCJ-SCHIP1 ADAMTS1 SNX3 RECK PCYT1B GFRA1 NTRK2 SLC39A1 EXOSC7 RCAN2 TNFRSF19 BARX1 RNF144B ZNF768 LNX1 PRKAA2 ZWINT F2R ADM SPP1 RHOA H4C9 LDHD RACGAP1 GALNT16 SLC12A8 TRO EEIG2 MBP TINAGL1 MFAP3 TPPP3 MAGED1 SCARA5 SPARCL1 KLHL20 SETMAR ULBP1 H2BC10 TGFBR3 METAP1D MAP3K7CL IL16 NES RB1 CUEDC1 MRPL3 TRPC6 LRRC59 TUBA1B CENPI SAMD5 MYBL1 TAFA5 C1orf35 CENPM JMJD7 GNAL SLC15A2 ZNF74 EIF1B MYO5B CADM1 TP53I3 KIF11 KCNK6 AIP PARD6A KLF13 NEURL1B POGLUT3 HAND2 SLC35A1 OMD GNA11 CTDSP1 ARHGAP29 FAM171A2 TP53INP1 CCNB1 ZNF790 TNFRSF11B DBNDD2 NAALADL2 DYNLT3 NCAPG2 RAB23 HSD17B6 FRMD4B SPX WEE1 SETD3 INMT DSP CDT1 ITIH5 ESCO2 CFAP20 PIR ANKRD33B SLF2 GAS2L1 ARFGEF3 BMPER EFNB3 STK38 CXXC1 ADH1A UBE2V1 FAM78A EPHA3 CEP55 FRY PIK3R3 H3C1 LDB2 STOX2 ERCC6L THAP6 TOMM20 RNFT2 RAB6C PROSER2 KLHL11 TRIM6 CCNB2 SPDL1 PITPNM3 KNSTRN RHOU XRCC2 MTMR12 APLN TUBA1A PTP4A3 PDP1 ALPL BAG5 KIF18B CD4 TUBA1C FEN1 LHFPL6 UROS PAPPA2 GRK5 ANKRD44 RAB7B KCNT2 H3C13 RGCC RTF2 APEX2 LYPD6 AK5 LRATD1 RTL3 CRABP2 CITED2 GINS2 ORMDL1 RAN SCARB1 UPRT IFRD2 APOD MCM10 CBLL1 PAFAH1B1 CDCA8 CEP97 PLEKHA1 NEK2 CHLSN CD24 XG CDK6 H3C10 CDCA4 DEGS1 RTL9 CLCA2 EMB TLL1 CD34 DDIT4 RIMBP3B STXBP6 KLHDC8B CDC25C MAZ TMX2 COL21A1 RBM4 NPR3 COL5A3 RNF128 ABCB5 HES2 RARS1 FABP3 SHCBP1 CHRNB1 NADK SYP ADRA2B ST6GALNAC5 ASPHD2 TSPAN12 BUB1 YIF1A MICOS10 PGM5 TRAM1L1 CLDN11 COG6 HJURP AURKA DENR FMO1 RAD51 P2RX6 KRT7 DAB2IP SLC25A42 FAM133A SLC7A14 ERCC6L2 ENTPD4 CAPS RASL12 CTDSPL ADGRB3 WSCD1 ANLN CDC42SE1 ZNF30 CERCAM KLF4 CDCA7 TIMP4 VAT1L CRIP2 EPHB6 FJX1 CEBPG SIK2 KIAA0513 DTD2 MBD3 RTN1 PRKG1 AURKB PPIL1 TSPYL4 TTC9 DGKI GPC3 HDAC9 ACSS2 CBX6 OXTR SLC47A2 KCTD15 H2BC13 H1-0 COL8A2 SYTL2 DUSP19 COL5A2 FGL2 EXOSC6 AP3M1 TPX2 NPTN WSCD2 KIAA1143 SGMS2 H3C11 TMEM33 KCNB1 ANAPC5 SLC25A38 H1-4 SYT11 CBS FGF2 ATP1A2 VPS37B RER1 ELK1 GPX8 RNF152 CCDC186 PGAP4 PACRG MGLL INKA2 UFC1 AFF2 OSBPL2 RAB3IL1 TET2 PPARGC1A TSPAN15 TOR1B NPTX1 EIF4E3 MKX NCAPH TSN GLUD2 ZNF395 KCTD17 RETREG1 ZNF512B PAPSS1 PWP1 KIF20B SYBU GLYATL1 ABCG2 DHFR SENP7 MARS1 PYCR1 H3C14 EIF2A GNL3L STMN3 MARCHF4 TRIB3 SLC25A36 STT3B EDN1 CCN3 C10orf143 TROAP ZNF429 EIF2D THSD4 ZGRF1 USP38 PABPC5 H2AC4 PRC1 PDZK1 LMTK2 DEF8 CDCA5 EEF1AKMT4 WNT5A HACD4 PXMP4 EIF2S3 A2M CENPE SERAC1 PPP6C KNL1 KRT14 H4C4 ORAI2 GRIA1 HSPB1 RBMS1 ANKRD45 ARPIN-AP3S2 SLC35D2 DCXR YTHDF3 B3GALT6 MPZL3 NUDT10 CORO1B PTPRQ SYNE3 SLC35D4 HTRA3 NUDT1 HGF TGFB2 TIMM13 TPRA1 HECW2 LINGO1 FAM3A MCMBP ARPC5 CDC7 TST FAM187A KCTD4 NCF2 PLCL1 MYDGF CCKAR GARS1 FSBP MRAS TMEM181 MRPL1 PDZD11 H2BC11 H2BC14 HTR2B PRSS12 AXIN2 ANGPT1 CCNE2 TRIM3 LMO7 ZBTB7C RIMS1 TCP11L2 LNP1 EPHB4 VPS29 RILPL2 LRRN3 SH2D1A HECA LSM11 LITAF CACYBP LAYN ATP8B1 MAPKAP1 SLC1A7 SLC1A3 ETFRF1 RAB6A MEOX2 SCN3A ADAMTS16 RRM1 ARC IL26 LNX2 GLDN EIF5 PPP6R2 ABCA8 KIF14 B3GALNT2 H2AC13 ZEB1 C4orf46 MKNK2 IQGAP1 FLT1 PLK4 SLC14A1 H2AC8 H4C12 VEPH1 TESK2 ITM2C GNAZ PTPA JDP2 GASK1A C5AR2 RBFOX2 VEGFA ZNF283 H2AZ2 SFXN3 AKR1C3 HINT1 VGLL3 KLHL8 CALU ARRB2 TSKU C14orf132 PNMA6A DISP1 SEMA3C FAM107A PPL ADRA2C ACKR4 SMPD1 GAS1 MRFAP1L2 TTC19 MGAT4C SCN2B MYO1B TFR2 H2AC25 RABL3 MICU3 TFDP1 SFRP2 HNRNPH2 SERINC2 TYW2 NTN4 QPCT MPC1 TOR1AIP1 PXYLP1 IMPACT NADK2 P4HA1 CACNA1G PTGR3 H3C15 SPATA18 OSR1 ENPP2 ZFP30 RC3H2 PSAT1 ATP5ME SUMF1 GAN LMOD1 MCMDC2 DOLPP1 LRRC17 MAN1A2 SKP2 NCAPG ADGRD1 H2AC15 SLC35B2 DLGAP5 CAV3 GUCY1A2 TP63 ZFTA MOSPD2 SHROOM3 CYP7B1 KIF20A LETM1 RMND5A NLRP10 H2AC12 ZNF772 DICER1 RNLS MEX3D CCBE1 PURA ATAD5 UFSP2 SERPINB8 SLC35E2B NUDT11 NIBAN1 ING4 ROR2 CDC42EP3 FKBP14 ADRB2 SETD7 WDR76 INPP1 CTSH JAKMIP2 CRK SLC44A1 FMO2 CTDSP2 IL20RB DSCC1 MAP1LC3C RECQL EEF1AKMT3 RADX JAZF1 CEP57 TSPAN5 RASSF2 KIFC1 C3orf18 PAMR1 CSTA MEX3B DDIT4L GPX7 ATF5 SMPDL3A CDC20 ZNF253 SLC37A2 APOA1 PDE1A PLCB1 TWIST1 ATP1B3 NDUFB3 ATP6V1E2 HFE TAGLN CLSPN GLUD1 CCNA2 PDE7A COL3A1 TMEM183A RAC1 CCDC148 AZIN1 ZNF524 SPSB4 CDK1 DCUN1D3 STK24 CXCL6 FANCG PGAP3 VWF SERPINE2 C15orf61 SLC38A1 GSTM5 CLIC5 ZNF300 PAWR ZDHHC15 POLE2 SLC39A7 BUB1B SLC1A5 RPL36A-HNRNPH2 PIEZO2 CYB5B ZNF3 ISOC1 MED8 ETV4 CPB1 FGD4 FAM234A MAB21L1 PRR11 C2orf68 NGF CENPU ORC6 GINS4 GALNT13 MINDY2 TAF4B LURAP1L ANKRD65 CAMK4 PXK MVB12A ALDH1A1 OXLD1 SEC14L6 TMEM185A LMCD1 H4C11 PDZRN3 IGSF3 TCEAL4 CCNB1IP1 KRT34 ENTREP1 THAP9 H2AC7 PIGN SMARCC1 ADAMTS8 SPARC CCDC152 GRIN2A FER1L6 ASPN DCPH1 KCNJ5 ZNF324B ANGPTL2 TMEM45A ZBED5 MAP6 FST NABP2 CPA4 SRPK2 DZIP1 HMGB2 KIF23 LCP1 PTPRH SLC9A9 HELLS KLHL35 PCLAF MFAP5 ASS1 STAT4 PBXIP1 IGFBP5 KRT19 TMEM35A JCAD FEM1B FOXM1 SAPCD2 RNF25 PGM2 GPC6 MCRS1 C9orf85 C1QTNF7 FRMD6 CCNY C10orf105 EZH2 TBC1D19 PHACTR2 H1-2 CARD10 KRT80 UBAC1 KCTD16 SGCD ZNF850 H3C7 H2BC3 TLR4 PPP1R9A H2AC14 MXD4 CPE ATP5MC1 ZNF491 ITGAX CMC4 PYGO1 SLCO2B1 EMP1 CHEK1 RGL1 ZNF367 FAF2 MAP2K6 H4C1 C3orf70 RPS7 ANKRD1 PRIM2 DIRAS1 DIAPH3 BCAT2 PABPN1 EZR BBOF1 TMSB15A WDR45B NNT LRRC40 NTRK3 TMEM64 TARBP2 IARS1 MAGEH1 PHETA2 THY1 PDE5A TOX KCTD20 TACR1 MCM8 INHBA RPS6KA3 HUNK PPIB SEC23A ESYT1 KCNJ2 ZNF532 RELL1 BZW1 GPR39 AMOTL1 CDC6 NR3C1 PMM2 OAT LSAMP RHOBTB3 KLHL41 PCSK9 RNF130 ZBTB8A MYBL2 KDELR3 UNC5B BIRC5 RPS10-NUDT3 ZNF48 TOP2A LMBRD2 FOXN2 TCF19 LOXL4 EXTL3 UBTD1 CLEC3B TMED2 ADAMTS15 MAPDA MCEE TTK FANCI E2F1 HERPUD1 TMX3 CHML ARL8B H2AC21 DEPDC4 CTNNA1 NF2 HELB ACKR3 INO80B LGALS12 LRRC2 DNASE1L1 CDC42EP2 BIVM SPAG5 H1-10 DYRK4 PLAG1 B4GALT1 NLGN1 HAS2 FMOD PDGFD TEF SOX4 PDE1C CDCA2 C11orf24 SAMD12 SMIM10 TMEM117 TIMM10B TMEM167B SERPINB7 ORC1 TEN1 FAM111B LIPA GMPPA TRIM24 XBP1 DDIAS FAM168A PXMP2 RCOR2 PBX3 NDRG4 SACK1D EEF1A1 IRAK1 SHMT2 CDKN2C MYLK3 ZNF101 PIMREG VMA22 ZNF780A UBE2C PIGC AHR ELL3 GPR68 H2BC8 AUNIP KIF22 MTARC2 NHERF2 MALL ZYG11B TBC1D12 SIKE1 C1QTNF2 MFAP2 JAG1 CEND1 RTKN2 ZNF829 CHAC1 ERCC6 RBM17 DACT2 SLC25A24 VSIR TLCD4 KIF2C NEFL TM2D2 DAPK1 RPTN ADGRG2 PBK C8orf34 FIRRM SDE2 LIN52 HOMER2 VARS2 TK1 SMIM10L3 PPIL3 CCDC15 GNA12 ADH1B CDH2 PLPP3 ZC2HC1A DKK3 CMPK1 ASMTL PLEKHG1 NPM3 DNPH1 DKK1 TMOD3 AFF3 MGARP SARS1 MEGF11 SBSN TM7SF2 VPS4A DCTPP1 PKP4 BZW2 MMP2 OIP5 MAF1 H2AC20 H4C6 FAM114A1 RAB39B RUMY1 DTL BAK1 BMAL2 PLP2 MARVELD2 H2BC6 SASS6 ARPC2 ZFYVE1 RIMS4 MUSK RBL1 TNFSF15 PRKCI BCKDHB ZFP14 DEPDC1B GID8 GFOD1 FECH JAM3 PTPN13 CA5B H1-1 SFT2D3 QPRT COX7A1 TBC1D16 AGPAT5 DEPDC1 MYOC APC FGF9 B3GALT2 PTGER4 SLC66A3 CGREF1 KIF15 COL1A2 L3MBTL2 HASPIN KIAA2013 ATF4 GPRASP1 C1QTNF1 H3C4 BCL2 SP1 CDC42EP5 NDC80 SNTB1 SPC25 AIRIM TNFRSF11A SMC4 TMEM151A MBTPS1 PPP3R1 RNF170 MAPK1 PSPN IGSF8 NEIL3 ITGB3BP ARPP19 RAD51AP1 RIN1 RAB32 RALA FLT3LG FBXO5 LOC102724560 MIB1 STK17B KBTBD7 RGS16 TSEN15 TRIM2 ZDHHC23 DSN1 MLLT11 KPNA2 SYNPO2 REM1 DEPTOR COL11A1 STAM2 TMEM47 ALDH1L2 CCND2 SEC14L5 CYS1 FABP4 XPOT ZFYVE9 ADAM12 KIF4A CBX2 BMERB1 H2BC7 H2BC9 IL7R ANAPC15 PLCE1 E2F2 MGAT1 TECR STEAP4 ADAMTS9 KCNK2 GTSE1 SPNS2 IGFBP3 ZNF287 NAPG SIAH2 UBXN2B KRTAP1-5 E2F8 RAB40B PPM1F EHD3 TUB GDAP1 KIF5C NIPAL2 SNCAIP H3C8 MIF4GD GABARAPL1 C11orf87 THRB PLPP7 FRAT2 PDE4D LPAR1 B3GALNT1 GLT8D2 GTPBP10 COQ3 PHGDH IPO7 CCNE1 PPP1R3C RAD23B OGN ASTN1 GLYATL2 PGAP6 NCKAP5 AARD KMT5A ADM2 SH3BGRL2 C1orf198 H3C12 PPP1R2 RIT1 H1-5 B4GALNT3 CPT1A SNX18 PLK1 STC2 FAM171B LRRC28 POMT2 TIGD7 LYRM1 H2AC11 ITPK1 TSPAN18 ARHGAP11A GOLGA3 SERPINH1 ALDH18A1 RAET1E IPO5 CSDE1 POMGNT2 RSRC1 RBMS3 ZCCHC3 LRRC1 TMEM255A PPM1L H2AC16 CAVIN1 SGO2 FHL1 PHKG1 MYRIP PTPRN2 PPP1R3E CCNG2 ZBED8 MCU GPRC5A PPFIA2 ANKRD28 RFTN2 MTUS2 SH3D19 CREBL2 RERG TPBG PNPLA4 KIF18A IL17RC GJA1 RAVER2 CKAP2L TSR1 NEGR1 GDE1 UHRF1 CPS1 RAB37 SPG21 TRIP13 ACVR1B COL6A6 ASF1B H2BC26 IQGAP3 UBE2W PNMA2 ST8SIA1 IL33R TMEM229B MAP2K1 PDIA6 ALG2 PTX3 C11orf68 NUSAP1 USP10 SLC38A4 MYLIP LYRM7 DHRS13 ITCH CAVIN2 DNAJC5 PABPC1 TSPAN7 NUCB1 PRRC1 EXO1 ROM1 SKA3 C5orf24 IRX6 PTGIS YIF1B CD9 ALPK2 CHST6 MCM2 SLC25A15 ZBTB47 DDHD1 KIAA0930 RHBDL2 TMEM119 LRRK2 NUF2 RRM2 FANCD2 SERPINI1 ABCB4 TMEM41A HYOU1 STX7 GAS7

Column: ART-74-1928-s011.xlsx-Full_List_of_Genes-Unnamed_5
Genes (655): CSF1 FZD7 ACADVL FAM124A CTR9 DGCR2 MAP1B APEX1 KCNQ5 ZNF763 PLPP2 AQP11 CCDC149 SLCO3A1 LRP5 MXRA8 KHSRP TMTC4 TMEM254 HS6ST1 MED14 IFI30 NNMT ZNF385D FOXO3 CSRNP1 CCDC50 PHF1 SUSD1 USP20 TMBIM6 RGS17 NBPF26 P4HA3 DRC11 KIAA1958 MGAT4B TOMM6 NEK6 HSPH1 MRPS6 PLCG1 PNMA1 RGPD5 HSP90AA1 SNX25 HSD17B3 PAN3 SZRD1 SLC38A7 SEMA4F PPARGC1B PCDHGA9 GRHL1 TRIM73 SRPX2 FAM186B SOCS3 KCTD2 CFAP57 SMIM13 WDFY2 NCOA5 RPGR UPF2 HOXA10 ACTN1 OSTM1 TRIB1 FTH1 TIMM23B CLPP LRRC39 ATP13A1 SLC19A3 PRSS53 GSPT1 SORBS2 CYB5D1 ATP9A DRC4 CLIC6 ZFP36 BMP2K URB1 PSPC1 WBP1L TSC1 TSC22D2 SERTAD3 KIF26B RGS4 ATP6V1A TMSB10 VPS39 PLEKHB2 VEGFC SLC18B1 ADD1 ANKFY1 RASAL2 HSPA1L MID2 ZNF808 AURKAIP1 OAZ2 ZFAND3 SBNO2 LBH SNX32 NOD1 CARNMT1 PCBP3 SGPL1 C22orf39 NEK10 VANGL1 UTP4 APOBEC3F EPAS1 NPC1 ZC2HC1C MAN2C1 ZNF483 ARSD CDC42BPB PKIA DSG2 IL11RA P4HB RAD54L2 KIF21B ZBTB18 SH2D5 ZBED4 SPRY4 KLHL23 DCAF7 PISD FZD4 NOP2 COXFA4L2 TFE3 ACVR1 URGCP LYNX1-SLURP2 PDIA5 ARHGAP44 HSP90B1 LTBR NRP2 AARS2 NOMO1 UAP1 GATC RSPO3 CSNK1G1 ZMAT1 NCOA7 UBE2K JADE2 CAB39 COQ8A TMT1A WNK1 TBL1X OSMR SACK1G SDCBP SENP2 KLHL21 IFITM10 KLHDC3 CLXN AMPH CEP250 EIF2AK4 ELK3 SELPLG BIRC7 ARHGEF6 G6PD SMOC1 CCM2 C6orf120 NOX4 ZDHHC18 DNAAF9 RGPD6 MBOAT7 CSMD2 ACTA2 MYOM3 COL4A2 AVIL SIRPA USP35 PLA2G15 GCC2 MAN2A1 FAM174C NOMO2 FAM193B MARCKSL1 MRS2 DISC1 STRIP2 STAT2 SELENOM ENTPD6 SELENON AGPAT3 IRAK2 KCNJ14 INTS6 NFYA SMOC2 SACK1H JAK3 CEMIP2 CYB561 SLC25A34 SERTAD1 LARP4 UBE2B MTF1 CHD2 ZNF627 BEX3 SUCO TRA2A ARF3 MLPH PCNX1 STARD8 HIVEP2 CHST11 BBS1 KIF3A EFR3A SLC12A7 TCOF1 TRIM37 SPMAP2L NEK9 SLC26A7 USP31 IER5L SNX11 ADCY4 ARAP3 LZTS3 GOLM1 ZNF485 GBA1 SLC27A4 RALGAPA2 JUNB ZNF502 NINJ1 SUSD5 SLC15A3 TNFRSF14 CFAP43 NUS1 PXDN LPCAT1 EPB41 PLEKHN1 DPYSL4 CAPN5 ACER2 CFAP58 CHID1 SEC61A1 TMEM255B TPP1 CDS1 GFPT2 ZNF816-ZNF321P RASSF3 B3GAT3 FRZB KIFC2 SNX27 GPRIN3 FLVCR2 CALM3 TDRP RRP12 ARAP2 ABCC4 ATP7B BEST1 UBN1 MAIP1 EFHD2 MYCBPAP ZNF76 PAPSS2 FBXO10 GGT5 RASGEF1B RPIA RPS6KA5 GXYLT1 LAMA1 DLX4 WIPF2 GLB1L TMED5 LRP4 PXN DGKG HEXIM1 SHB CLCF1 STIMATE-MUSTN1 ANKHD1 AVL9 KCNQ4 BTBD19 PRKAR1B KDM2A ACLY RGL2 TTC38 TMEM63A NOVA1 ZNF814 ZFYVE26 TNRC6A TFPI FBXL2 GDF15 B4GALT3 NPEPPS APCDD1L SPTLC2 ITGB8 TERF2 NBPF19 YAF2 ELMO2 CHST1 TMEM198 MARCHF3 PGGHG KDM7A PPP1R13B IRF3 UNKL ANGPTL4 SLC25A44 EDEM3 PDPK1 TUBB3 GAB1 YES1 JMJD7-PLA2G4B LEPROT CDS2 CNDP2 PAIP2 SFPQ MET CYB5R5 ACTMAP GMFB EDEM2 SMCR8 PRPF40B IL1R1 PARD6B URM1 TNKS2 BRPF3 ZNF431 NECAP2 GK USP24 RAPGEFL1 IFI16 SNRPN CELSR1 TLK2 TMEM44 TNNI3K ADCY6 METTL27 TBC1D4 C4B POLN PPP1CA SLC23A2 NID2 CLCC1 NXF1 SLC9A8 RHOC EGFL7 TOP1 TAB3 OTUD4 TARDBP TYSND1 UPF3A NTAQ1 SHC2 NAT10 FKBP5 PDK1 NOMO3 TRIM6-TRIM34 CRELD1 IFNE TANC2 SLC25A35 MVB12B SYNJ1 ETV6 TMEM170B ATG10 UBR4 MED27 BEND7 CTC1 SUPT5H SSH3 AIDA PRR14L PGF LMLN PRKX CEP72 TWNK AKAP7 SYNRG IKZF5 ZNF335 STX17 POFUT2 DIRAS3 GRIP1 SMAD9 MMP3 NUP153 PRPF19 MIER2 TMEM236 PSMD2 DNAAF5 RFX3 ADNP RBM14 DPY19L3 HDHD2 CTPS1 UTP14C FBXO33 FZD5 PPP1R10 C7 FBXO30 TRIM23 ADGRL2 SERPINB9 ATG2A OLFML2B AFF4 PRMT2IP UBE2Z ALG9 ATXN10 CAB39L COX17 POLD4 C16orf46 NPTXR GRIN3B DYRK1A SP140 TRIM25 NKX3-1 RAB44 USP46 RHBDF2 MAN2A2 FMNL3 HIPK2 MMP17 CYP1B1 CCNYL1 UHMK1 AGAP3 KMT2C KAT2A ARSI SLC16A13 ABITRAM PLAGL1 SLC24A3 EGR1 TBXA2R CDIP1 ZNF26 GSTO2 SMG1 HECW1 PLEKHJ1 STK10 ETV3L ARHGAP26 GGA3 JPT2 PCDHGC5 NEURL4 TMEM63B ZSWIM4 CDK14 CHD7 C1GALT1 CERS5 ANP32B DTNA PDS5B THEMIS2 BCKDHA SLC35F5 DRC3 STAB1 NBPF10 AKIRIN2 NOTCH1 ZFP36L1 RAPSN CES4A SF3A1 SEMA4B SCO1 CARS2 SLC39A13 DHX34 IER2 CRYM SMYD5 ATP13A3 TRMT2A LIFR SAV1 SNCG RBM7 PHLDB3 ZNF326 KLHL27 SCNN1D KCTD21 VMP1 NEO1 PRPF8 LAMB1 ARHGAP32 APAF1 DENND5B MCM3AP PHLPP2 SLC30A1 AKT1S1 GYS1 SLC39A11 CLPTM1 HEG1 TMCC1 ZNHIT2 LIMK1 ITGA9 ZBTB25 CPEB4 TMOD1 GNS SLC27A1 CCNG1 PDK4 ARFGEF1 DENND2D RARA VSIG10 SLC26A11 MAFB DDR1 ENOSF1 IL18BP RUSF1 ASPH INPPL1 CITED1 SETD6 PLXDC1 APC2 RGPD8 ARL6IP1 IFNAR1 PLEKHA7 PEX19 CDH5 ERN1 PTPRJ RUNX1 CRYBB3 SLC49A3 ABCA1 MIGA2 HMGA2 FURIN TXN2 UCP3 IKZF4 USP11 HEBP1 TARBP1 PATL1 PGM2L1 HSPBAP1 MT1X C4A CRYAB STX1A NAPRT BCL2L11 PPARG SLC22A23 TBX3 PLEKHM3 PPAT PON2 ENTPD7 SERINC5 KIAA0319L DIPK1A AHCYL1 TNKS KIRREL1 ERO1A HTR6 SNRNP27 ANKRD40 HK2 CNOT6 SLC7A8 MDN1 MAN1B1 TGM2 MT2A SSH1 HOXC5

Column: ART-74-1928-s011.xlsx-Full_List_of_Genes-Unnamed_6; ART-74-1928-s011.xlsx-Downregulated_P_0_05-Esembl
Genes (679): ZNF385D HBEGF UBE2B AGPAT3 PDS5B NAPRT STK10 MYOM3 TERF2 TGM2 PDK1 DNER AFF4 PDK4 RASGEF1B GATC RGPD6 COXFA4L2 PFKL JMJD7-PLA2G4B CHD7 P4HB GMPR MAN2A2 ATP9A KIF3A CES4A TMEM255B BEX3 SERTAD1 UPF2 TRIM23 SETD6 PRPF40B ISLR IL1R1 CLXN ADCY4 RFX3 CAB39 KLHDC3 HS6ST1 DIPK1A URGCP SAV1 PISD ARFGEF1 TRIM37 PCBP3 ANGPTL4 CHST11 NUS1 SMAD9 ZBED4 SPRY4 C6orf120 BMP2K GANAB CDS1 TANC2 RGL2 SELPLG MTF1 USP20 EGR1 AKIRIN2 ATP7B MRPS6 RGPD8 GCC2 CFAP57 FBXO33 GRHL1 ERN1 ENG CCDC149 ABITRAM ZNF627 JAK3 IFITM10 APC2 OLFML2B MSRA ARF3 LPCAT1 NNMT EDEM3 ALG9 DPYSL4 ARSD YES1 TMTC4 TWNK NEK10 C7 DLX4 SEC61A1 FBXO30 MED27 SIRPA SLC39A13 CEMIP2 NOMO1 LRRC39 PLAGL1 COL4A2 NRP2 WHAMM PGGHG ATIC NOTCH2NLB AVL9 RAPGEFL1 ETV3L CRYM SPTLC2 ARHGAP26 APEX1 AQP11 TMEM63B SLC15A3 COX17 ZMAT1 PLEKHN1 JPT2 SNX32 ANKHD1 PEX19 UHMK1 TCOF1 NCOA7 DNAAF9 KIFC2 SFPQ MIGA2 ACER2 CDC42BPB CCM2 DPY19L3 MIER2 TSC22D2 CCNG1 IFNE KLHL21 CLCC1 SELENON SDCBP MGAT4B ABCC4 IKZF5 MCM3AP ERO1A DRC3 SLC25A44 AARS2 FAM186B CSF1 CSNK1G1 PHF1 TMEM170B EPB41 IER2 SUCO ATP6V1A ARHGAP44 C4B P3R3URF-PIK3R3 TMCC1 ANKRD40 NEK9 PRPF19 MAN2C1 TMEM254 NOX4 NOTCH1 PNMA1 NOP2 DDR1 SACK1G FTH1 TIMM23B TRA2A HSPH1 HEG1 CTPS1 KIAA0319L PSPC1 SLC16A13 P4HA3 ANP32B SELENOM CAB39L ZDHHC18 SUSD5 MMP17 UBE2K SLC30A1 SLC12A7 KCNQ4 GSTO2 SNRPN LOX BCL2L11 NBPF19 FBXO10 SLC7A8 NRROS PPP1R10 POFUT2 CPEB4 TRIM25 DRC4 SLC49A3 DSG2 EPAS1 RASAL2 TOP1 FZD7 MDN1 RASSF3 KCNJ14 GBA1 DTNA MYCBPAP COQ8A OSMR TMEM63A C16orf46 B4GALT3 CYB5R5 PPP1R13B TMED5 PXN PCDHGA9 HIPK2 GRIP1 CLPP FAM174C GGA3 ARL6IP1 UNKL ZNF326 FZD5 NAGLU NEO1 CLCF1 TNRC6A RAPSN SMYD5 LRP5 GK NECAP2 ADCY6 UPF3A BEND7 RALGAPA2 TFPI KAT2A MED14 KHSRP TARBP1 DHX34 GGT5 SLC22A23 PXDN PRMT2IP CHD2 RPS6KA5 PPIF SPMAP2L WHRN STARD8 G6PD DNAAF5 RAB44 WNK1 RGS4 FOXO3 TUBB3 MARCHF3 TNKS METTL27 GOLM1 LAMA1 AKAP7 SEMA4F PATL1 SNX11 ATXN10 PRPF8 EGFL7 PPARG SLC26A11 PLA2G15 LIFR FAM193B MVB12B MAN2A1 PALS2 ARHGAP32 PGF KIRREL1 FMNL3 UBE2Z HOXC5 UCP3 AGER RSPO3 DENND2D LRP4 ENTPD6 ZNF502 NAT10 DRC11 TTC38 THEMIS2 TLK2 RBM7 TMEM236 SENP2 BIRC7 LZTS3 WIPF2 USP24 ZNF483 ZNF26 HMGA2 OSTM1 POLN RUNX1 HOXA10 SCNN1D ZC2HC1C GRIN3B AURKAIP1 JUNB SUSD1 TARDBP MXRA8 CDIP1 ADGRL2 TBC1D4 VEGFC URM1 TRIB1 MT1X ARAP2 BRPF3 SF3A1 GLB1L TFE3 NFYA PDIA5 VARS1 KIF26B KIAA1958 IFI16 TSC1 EFR3A CEP250 GFPT2 ZNF76 DIRAS3 TMEM44 MID2 CARS2 EFHD2 MAFB ZFYVE26 AVIL SACK1H CFAP43 NUP153 TMT1A SCO1 IFNAR1 CLPTM1 PRKX ZNF485 SRPX2 UBN1 SEMA4B MAP1B STX1A ACTN1 HDHD2 CYB561 SNRNP27 SERINC5 ZNF808 TMEM198 NCOA5 GSPT1 TMOD1 PON2 BTBD19 CFAP58 SSH1 BEST1 NPTXR SYNJ1 STAT2 CRYAB WBP1L CSRNP1 CCDC50 PLEKHJ1 LIMK1 IL18BP USP35 FLVCR2 APCDD1L SLC27A1 TGFB1 MT2A ADD1 STRIP2 FZD4 GSDMC LAMB1 SMG1 POLD4 ELK3 NOVA1 PHLDB3 ACLY VSIG10 PARD6B PPP1CA SLC24A3 RPIA PAPSS2 USP11 CTR9 SUPT5H ARAP3 HECW1 CDS2 UBR4 ATG10 WDFY2 HSP90B1 GDF15 NLN KIF21B PLCG1 FAM124A TRIM6-TRIM34 MARCKSL1 TBL1X DGKG ASPH TMSB10 ATP13A3 ELMO2 PAIP2 TOMM6 CHST1 PCDHGC5 UAP1 MAIP1 HTR6 AMPH ATP13A1 SLCO3A1 PHLPP2 PPAT EDEM2 IFI30 SLC35F5 PRR14L RPGR SHC2 SOCS3 HSD17B3 DYRK1A FURIN SERTAD3 CHID1 TBX3 ETV6 ZNF814 ACTMAP CTC1 NEURL4 ZFAND3 ZFP36L1 C1GALT1 NINJ1 APAF1 HEBP1 DGCR2 TAB3 TBXA2R C4A HIVEP2 SERPINB9 FBXL2 SP140 ADNP SNX27 GNS AIDA YAF2 NKX3-1 SSH3 TNFRSF14 ITGA9 USP46 VMP1 LBH PLPP2 ACADVL NPEPPS NPC1 CRELD1 INPPL1 KMT2C ENTPD7 HSP90AA1 CDK14 TPP1 KCTD2 CNOT6 USP31 OTUD4 RGPD5 GAB1 APOBEC3F TNKS2 TXN2 KCNQ5 MBOAT7 VANGL1 ARSI IL11RA CNDP2 GXYLT1 DCAF7 GMFB SMOC1 HSPBAP1 RUSF1 MET ATG2A STIMATE-MUSTN1 TRIM73 EIF2AK4 PKIA GDNF TRMT2A BCKDHA UTP4 CARNMT1 CERS5 IKZF4 PRSS53 INTS6 SLC19A3 KDM2A MRS2 CEP72 SHB LTBR AKT1S1 CCNYL1 SLC38A7 ZNF335 PTPRJ CAPN5 LARP4 TDRP ANKFY1 KDM7A ZNF816-ZNF321P NBPF26 SLC25A34 CSMD2 NEK6 IER5L IRF3 SYNRG SLC18B1 C22orf39 AGAP3 ITGB8 FKBP5 SLC26A7 SLC9A8 RBM14 RAD54L2 LYNX1-SLURP2 PLEKHA7 SGPL1 DISC1 VPS39 NID2 CDH5 SMIM13 PPARGC1B ZFP36 DENND5B TMBIM6 PLEKHB2 GYS1 ZBTB18 STAB1 FRZB CYP1B1 MMP3 CLIC6 URB1 PRKAR1B CITED1 SZRD1 RHBDF2 B3GAT3 PLXDC1 SBNO2 SNX25 OAZ2 UBQLNL ENOSF1 NBPF10 RHOC KLHL27 TYSND1 NOD1 AHCYL1 ACTA2 ZSWIM4 HK2 KCTD21 SLC27A4 NXF1 SNCG GPRIN3 SORBS2 IRAK2 ZNHIT2 PAN3 CELSR1 UTP14C PSMD2 SH2D5 SLC23A2 TNNI3K ELOA PCNX1 LOC122526780 SLC25A35 PGM2L1 LMLN ZNF763 RRP12 ACVR1 RGS17 JADE2 CYB5D1 NOMO3 RARA SMCR8 LEPROT BBS1 HSPA1L ABCA1 STX17 HEXIM1 CRYBB3 ARHGEF6 MLPH SMOC2 NTAQ1 PLEKHM3 MAN1B1 ZNF431 SLC39A11 CALM3 ZBTB25

Column: ART-74-1928-s011.xlsx-Upregulated_P_0_05-Gene_Name
Genes (1073): COL15A1 ZDHHC15 ASTN1 H3C11 SLC35E2B KCNT2 STAM2 COL6A6 LDB2 MTMR12 SCARA5 TSPAN7 UFSP2 PPP3R1 AFF2 ARFGEF3 RAB32 PLP2 UBE2W ESCO2 ADGRB3 ADGRG2 RPL36A-HNRNPH2 YIF1B NDUFB2 TRIM6 NDUFB3 ALDH1L2 MICOS10 CEND1 CAV3 SFT2D3 MAN1A2 ACKR3 CD9 PTGER4 TINAGL1 GNA12 LGALS12 LNX1 FAM133A PLPP7 H3C14 FAM171A2 ACVR1B MBTPS1 H2AC21 ATF5 PGAP6 NTRK2 COX7A1 CCNB1 SLC12A8 GLT8D2 H2AC12 ZDHHC23 CCNB1IP1 KIF18A LYRM1 MAP3K7CL TSPAN12 FAM78A CBX6 PLK1 METAP1D PYCR1 SAPCD2 PHETA2 PDE1C ZNF253 MARVELD2 H3C2 ZCCHC3 PABPN1 MAPKAP1 KIAA1143 PDZK1 TMEM45A FAM107A GAS2L1 ATP1B3 RTN1 TESK2 ZNF324B B3GALT2 CMC4 COG6 ZNF283 TOP2A TMSB15A H2BC26 UBE2C CHEK1 CSDE1 ZNF30 MAGEH1 ITPK1 SERINC2 COL21A1 SLC66A3 PAPSS1 TLR4 JAZF1 ZNF768 C2orf68 NADK2 KPNA2 KBTBD7 REM1 H4C1 STX7 SMARCC1 PABPC1 H2AC14 KCNJ5 CD4 ANKRD28 RAC1 OSR1 BMERB1 CACNA1G TUBA1A MFAP2 RPS10-NUDT3 KMT5A SUMF1 EIF2A GPRC5A RNF25 KRT7 COL1A2 SFXN3 SERPINH1 KIF22 KLHL20 CDC25C CCBE1 PRR11 TM2D2 MCRS1 MEOX2 LINGO1 FER1L6 H3C7 MRPL1 TPPP3 ATP8B1 H3C3 ZNF300 B3GALT6 H1-1 USP38 RTKN2 TSR1 EPHB6 SHMT2 TBC1D12 IL7R LRRN3 IGFBP1 FBXO44 RTL9 B3GALNT2 SETD3 ACKR4 GJA1 C14orf132 ZBTB8A NPTX1 SLC25A38 CCNB2 RAD23B YIF1A TRIM2 NUDT11 FAM114A1 SCARB1 DHRS3 SPARCL1 CHRNB1 H1-2 SDC4 NHERF2 MKNK2 UFC1 HOMER2 KLHDC8B GPR68 PLPP3 TMEM117 RAET1E PPARGC1A DZIP1 ERCC6L C1QTNF7 ARPC2 KCTD17 IFRD2 POGLUT3 MAP2K1 PCSK9 HDAC9 KIF20A CLDN11 LIN52 FMO1 IGFBP3 TLCD4 SERPINI1 PPP1R3E DDIT4 MYO5B RAVER2 TACR1 ALG2 SPAG5 H2AC8 C5orf24 ANGPT1 UBTD1 RIMBP3B ATAD5 SLC35B2 EIF2D SH3BGRL2 RMND5A ZNF532 SNTB1 MGAT4C CHLSN IL16 RFTN2 HACD4 DISP1 TMEM255A FABP3 TPX2 KIF14 ZEB1 SPP1 COL11A1 CCNG2 H4C6 MEX3D SLF2 TFDP1 RIMS1 TOR1B FAM3A DEGS1 DCTPP1 DDHD1 BCL2 ZNF790 B4GALNT3 H2AC17 RC3H2 H2BC3 AGPAT5 RNF130 PPIL1 SLC35D4 ALPK2 NF2 FGL2 PDE5A CCDC186 ZNF524 ZNF74 CDC20 KRT14 ASF1B UBE2V1 MATR3 TRAM1L1 MPC1 JMJD7 ANKRD33B SFRP2 CYS1 KNL1 MAP6 PDZD11 ANGPTL2 ZC2HC1A ENPP2 APEX2 PRKG1 PRIM2 ALDH18A1 IQCJ-SCHIP1 MINDY2 RELL1 APOA1 CCDC148 SERPINB7 SLC39A7 PGM2 RAB37 RNF170 SLC35A1 MAP1LC3C NEGR1 LRATD1 FMO2 HNRNPH2 TSPYL4 TTC19 NCAPG2 RBMS1 H1-0 RTL3 POMT2 AMOTL1 CDC42EP3 FGF2 GASK1A JAKMIP2 SLC37A2 EXO1 ACSS2 PLEKHG1 RTF2 MARCHF4 TIMP4 SAMD5 H2AC20 ZFP14 PGAP3 GOLGA3 MAP2K6 PMM2 PNPLA4 INO80B TIGD7 AKR1C3 LRP6 ARRB2 ENTREP1 SCN2B CLIC5 PRRC1 TMED2 RGL1 IPO5 CCNE2 INKA2 H4C12 SPG21 COL3A1 ELK1 SLC14A1 PPM1L GTSE1 RSRC1 SRPK2 CRABP2 JDP2 PNMA2 ROM1 DACT2 FEM1B TMEM119 TMEM151A RCOR2 DNAJC5 ELL3 KRT19 CTNNA1 SIAH2 RPS7 SMPD1 P2RX6 GLUD2 TSPAN5 JAG1 ADAM12 ATF4 EI24 CPB1 MAB21L1 CCND2 PDE1A EIF5 PXMP2 AFF3 ATP5ME SACK1D PTX3 FAM168A PITPNM3 PRSS12 HAND2 SMPDL3A TK1 VARS2 BBOF1 NEURL1B SEMA3D PHF19 IRAK1 H3C12 H4C9 H2AC13 WNT5A LETM1 PAPPA2 MAGED1 TSPAN15 F2R CRIP2 CXXC1 H4C11 RHOBTB3 ENTPD4 IQGAP1 TARBP2 KDELR3 DEPDC4 FJX1 LMTK2 DSCC1 MLLT11 SLC38A4 CYP7B1 LMBRD2 STT3B DTD2 TFR2 DAPK1 TIMM10B GRIN2A PBX3 KCTD20 SYNE3 EPHB4 BMAL2 TMEM181 SLC25A15 CADM1 CLEC3B SKA3 NAALADL2 KIF5C EXTL3 ALDH1A1 UBXN2B CGREF1 RNF152 ZNF491 OIP5 ZNF395 NTRK3 E2F2 SLCO2B1 ZNF48 SLC44A1 HMGN4 SKP2 GUCY1A2 ADAMTS8 PDP1 CDK6 GID8 STK38 SAMD12 IPO7 CDC6 KIAA0513 PPP1R9A MICU3 SYNPO2 SERAC1 FLT1 FLT3LG VEPH1 SLC7A14 RETREG1 B4GALT1 PLCL1 MIF4GD RAB6C KRT34 DOLPP1 BCAT2 AXIN2 ABCG2 CDCA8 FANCD2 BARX1 AK5 PTPRN2 SLC47A2 H1-5 EEIG2 FKBP14 COQ3 EXOSC6 USP10 BAG5 AGTR1 HECW2 THAP6 CPA4 ZNF287 XRCC2 TNFRSF11A C9orf85 NLRP10 PCYT1B CARD10 DEF8 MTARC2 ASPHD2 TIMM13 DCPH1 FAM187A SPSB4 UBAC1 PGM5 ZBED8 VPS37B AIRIM H3C10 TRIP13 VAT1L SYTL2 P4HA1 SDE2 ARPIN-AP3S2 ZNF101 ALKBH5 PRC1 TBC1D19 TNFRSF19 TUBA1B IGSF8 GALNT13 PIEZO2 PAMR1 GINS4 SOX4 SYT11 OXLD1 FOXM1 C3orf70 RAB39B SLC25A24 DKK3 BAK1 TRIM3 ABCB4 ROR2 H3C15 ITM2C FAF2 VGLL3 FGF9 GINS2 TGFB2 SLC25A36 ITIH5 AP3M1 LRRC28 SIKE1 FIRRM LMOD1 CITED2 ARL8B SIK2 C1orf35 SHROOM3 CCDC152 PLEKHA1 ORAI2 PPIL3 TP53I3 ADRB2 LNP1 ZNF429 CDC42EP5 COL8A2 RAD51AP1 SGO2 SEMA3C LYPD6 LNX2 RAB2A SEC14L6 CDCA7 C11orf24 KIF2C GDAP1 TEN1 TTC9 RASSF2 ARHGAP29 EHD3 RER1 KLHL11 ADAMTS1 ARPC4 SP1 RBMS3 TRPC6 TP53INP1 STK24 GAS1 PDE7A KRTAP1-5 SPATA18 GNL3L C15orf61 DIRAS2 PROSER2 ARHGAP11A NIBAN1 ZNF772 NCKAP5 PLCE1 KLF13 TPRA1 PKP4 MAF1 CMPK1 CDCA5 GFOD1 PDE4D H1-4 FBXO5 ESYT1 CXCL6 ITGB3BP SHCBP1 INPP1 RAB23 NTN4 PLCB1 ATP1A2 GLUD1 HERPUD1 GSTM5 CKAP2L HINT1 H2AC11 RNF128 FGD4 RUMY1 GPR39 LOXL4 FAM111B KLHL8 C1orf198 HES2 CCDC15 CDC42SE1 DEPDC1 EXOSC7 ATP5MC1 CTDSP2 PNMA6A ULBP1 LHFPL6 PDZRN3 RASL12 PTPN13 RAB7B TMEM185A RB1 ZYG11B ATP6V1E2 NDC80 SLC39A1 PLK4 GRK5 MYO1B B3GALNT1 KCTD15 SPDL1 H2BC9 GLYATL1 RILPL2 YTHDF3 EIF2S3 RAB3IL1 PPP1R2 LRRC2 RIN1 CEP55 KIF15 RAB6A DIAPH3 ANKRD44 SH2D1A VMA22 KCNB1 DNASE1L1 THAP9 SERPINB8 NR3C1 PDIA6 RBM17 SH3D19 NEK2 ETFRF1 PYGO1 GTPBP10 SLC1A7 ZNF3 EMP1 ZNF780A KIF23 SLC35D2 H1-10 EEF1AKMT4 CPS1 GNA11 SEC14L5 RPS6KA3 ORC1 MFAP3 NUCB1 CTDSP1 DDIT4L SMIM10 A2M LRRC1 CDCA2 MTUS2 PXYLP1 WDR45B TNFRSF11B ERCC6L2 CD34 FOXN2 PABPC5 IL20RB DKK1 TWIST1 THSD4 DYRK4 CA5B PSAT1 ADRA2C MPZL3 ADH1B UHRF1 WDR76 GLYATL2 STC2 C10orf143 ARPC5 IRX6 GPC6 NUSAP1 EEF1AKMT3 MLLT3 NUDT1 IQGAP3 BZW1 CDCA4 GPC3 TAF4B ADRA2B WEE1 BUB1 EIF4E3 ADGRD1 ANKRD1 ZNF512B MBD3 RBM4 SETD7 H4C4 SNX18 PLAG1 ADH1A DUSP19 MIEF1 OSBPL2 ZNF724 BZW2 MYBL2 ZFP30 CEP57 NCF2 C10orf105 H2AC15 PARD6A DSN1 ANAPC15 EIF1B KCTD4 SNX3 FABP4 DYNLT3 FRMD6 EZH2 CDKN2C CHST6 ANKRD45 ADAMTS16 RBFOX2 ST8SIA1 MMP2 PTGR3 SEC23A MXD4 RACGAP1 KCTD16 DIRAS1 H2AZ2 TMEM64 H2AC16 RIT1 WSCD1 XBP1 LRRC17 EDN1 RABL3 PRKAA2 H2AC4 CORO1B H3C4 H2AC25 CAMK4 PHACTR2 ZFYVE9 TRIM24 C11orf87 PWP1 HTR2B VPS29 RGS16 TMEM41A ADAMTS9 MCM2 KIF4A TMEM35A C8orf34 NIPAL2 EEF1A1 ZNF829 HYOU1 RBL1 RHBDL2 DEPDC1B IGFBP5 KCNK6 MEGF11 RCAN2 PPFIA2 PBXIP1 TBC1D16 TMEM167B GAS7 DICER1 GCOM1 CHAC1 RIMS4 MAPK1 GRIA1 KIF20B NABP2 NDRG4 MGAT1 POMGNT2 MFAP5 ZBED5 ERCC6 CFAP20 CYB5B KCNK2 CLCA2 KIAA2013 PPP6R2 ZFTA CCN3 ZNF367 GFRA1 MAMDC2 CDK1 ADM2 STAT4 MCM10 CEP97 TCP11L2 KLF4 SLC25A42 SLC38A1 EFNB3 VPS4A GDE1 TSPAN18 MEX3B C11orf68 RNF144B TCEAL4 MIB1 TMEM229B ZBTB47 ZGRF1 FRMD4B MED8 H3C8 HAS2 ARPP19 MYBL1 H2BC11 DNPH1 TMX3 TNFSF15 CDC7 STMN3 LMCD1 TOR1AIP1 CDT1 RRM2 GABARAPL1 LURAP1L CDH2 LRRC59 ZNF850 LRRC40 PIK3R3 ANKRD65 KRT80 LRRK2 H3C13 STEAP4 LYRM7 COL5A2 TMX2 H2BC14 NLGN1 CNKSR2 STOX2 CREBL2 ORC6 PABPC3 CUEDC1 CBLL1 MASP1 CAVIN2 PHKG1 KIFC1 H3C1 TMEM47 PARD3B TRIM61 NUDT10 CAVIN1 ZBTB7C RNFT2 FRAT2 TLL1 BIRC5 WSCD2 CD24 FAM171B SENP7 EPHA3 C4orf46 CCNA2 NUF2 TET2 LSM11 KIAA0930 H2BC17 GPX7 HSPB1 CBX2 FEN1 SLC15A2 CDC42EP2 ZFYVE1 IL17RC TMEM183A DBNDD2 E2F8 TRIB3 MRPL3 AZIN1 PPM1F MOSPD2 BUB1B ISOC1 IL26 KCNJ2 TGFBR3 TSEN15 TM7SF2 SCN3A NPR3 TCF19 KIF11 PXMP4 FHL1 DHRS13 CCNE1 TAFA5 DLGAP5 TOMM20 SERPINE2 CPT1A JAM3 SMC4 C5AR2 HSD17B6 COL5A3 TMEM33 NEIL3 MYLK3 PAFAH1B1 MCMDC2 ORMDL1 KLHL35 ANAPC5 MCM8 HTRA3 E2F1 C1QTNF2 PGAP4 C1QTNF1 L3MBTL2 MVB12A IGSF3 ASS1 POLE2 KLHL41 SLC1A3 H2AC7 NPM3 PTP4A3 RAD51 DAB2IP LCP1 GPX8 C3orf18 STXBP6 SPC25 TUBA1C SLC1A5 STK17B ABCA8 THY1 CCR3 ADAMTS15 RAB40B SASS6 TYW2 ABCB5 LPAR1 RRM1 DCUN1D3 LMO7 KIF18B PPP6C TP63 PPP1R3C ETV4 ING4 TMOD3 FAM234A UNC5B GALNT16 SLC9A9 H2BC13 ST6GALNAC5 SGMS2 IL33R GPRASP1 HMGB2

Column: ART-74-1928-s011.xlsx-Downregulated_P_0_05-Gene_Name
Genes (578): KLHDC3 NCOA7 KCTD2 FZD4 STARD8 BRPF3 CYP1B1 DSG2 ZNF483 RAB44 CDS2 ABCA1 ERN1 TYSND1 AKT1S1 SUSD1 ATG10 TRA2A URB1 SHC2 SMIM13 PRKAR1B TIMM23B TOMM6 SLC26A7 TNNI3K TMTC4 SLC22A23 TMEM236 USP35 ZNF335 GCC2 NTAQ1 ZFYVE26 CDK14 NEK10 TMCC1 ZNF816-ZNF321P GXYLT1 MMP17 SAV1 ACTN1 RGS4 COQ8A NUP153 CCM2 PLCG1 CAB39 TCOF1 TMEM198 UHMK1 TOP1 SSH1 PAPSS2 ACVR1 SLC26A11 ZNF814 ALG9 SLC38A7 PNMA1 C22orf39 URM1 CES4A TRIM23 PRR14L RGPD6 NOMO1 CHID1 C4A RUSF1 LARP4 GGA3 PDIA5 RASSF3 ENTPD6 PCDHGC5 RASGEF1B PSMD2 LPCAT1 HOXA10 CHD7 PLEKHN1 PCDHGA9 TGM2 EDEM2 JAK3 CARNMT1 ACTMAP ZNHIT2 GRIP1 CCDC149 HECW1 CLPTM1 GLB1L KAT2A SP140 SLC9A8 CAB39L KIAA1958 APC2 SLC25A34 ACTA2 BMP2K POFUT2 EGFL7 NEK9 NUS1 DDR1 C16orf46 PSPC1 SLC19A3 FAM193B NID2 ANKFY1 MED14 FAM174C NKX3-1 G6PD ACER2 APCDD1L SEMA4F SENP2 ZMAT1 ZNF326 KCTD21 ENTPD7 DENND5B TANC2 GFPT2 PLEKHA7 GYS1 SLC7A8 TARBP1 ANKRD40 PLPP2 CHD2 UBR4 ADCY6 NEO1 SERINC5 PRMT2IP ZBTB18 PPP1R10 ZDHHC18 GAB1 PAIP2 NCOA5 ANP32B PAN3 ARAP3 PON2 HTR6 IFNAR1 SLC27A4 MIER2 MAN2A2 ATG2A AARS2 HSPBAP1 CRYBB3 UPF2 ARHGAP32 PRSS53 AQP11 ZNF627 MXRA8 DPY19L3 EGR1 IFI16 DENND2D SLC23A2 MRPS6 SMG1 SMAD9 IRF3 CEP250 CERS5 INTS6 HSP90B1 EIF2AK4 VPS39 SACK1G STX17 KDM7A ZNF502 CSRNP1 ETV3L METTL27 RGS17 PHLDB3 MBOAT7 CELSR1 GSPT1 TMEM255B TLK2 TNKS2 SLC39A13 KIF3A NOVA1 SEMA4B SPRY4 SNRNP27 PDK1 DNAAF9 BTBD19 MAN2A1 GDF15 SSH3 TSC1 IL11RA TMEM254 PLA2G15 CCNYL1 RRP12 MAN1B1 KIRREL1 LZTS3 DRC3 HOXC5 TMBIM6 SMOC2 AGAP3 KCNJ14 DIRAS3 SRPX2 UBE2K RBM7 ENOSF1 CTPS1 DYRK1A MT2A ADGRL2 DPYSL4 CLCC1 SNX11 C4B HS6ST1 USP31 SLC12A7 TBL1X ZNF385D ZBED4 TXN2 SNX32 ARHGAP44 AGPAT3 GSTO2 EFR3A BEND7 ABITRAM ATXN10 HSPA1L CITED1 TMEM170B NOMO2 BBS1 ZBTB25 IL1R1 SLCO3A1 ETV6 PDPK1 TFE3 IKZF5 PPARGC1B NXF1 SLC15A3 ELK3 JADE2 SMCR8 YES1 SCNN1D TBXA2R PATL1 HSPH1 SF3A1 C6orf120 KIF26B COL4A2 RUNX1 LIMK1 ZNF76 RALGAPA2 APOBEC3F FKBP5 TMEM63B CFAP57 UAP1 TERF2 USP46 UBE2B APEX1 FMNL3 PLEKHM3 CNOT6 ARFGEF1 ANGPTL4 TRIM73 SNX27 NECAP2 FTH1 SEC61A1 RGL2 POLD4 SLC27A1 ERO1A TUBB3 SUSD5 SLC25A35 DNAAF5 SLC16A13 ZNF431 TBC1D4 UTP14C B4GALT3 CNDP2 AHCYL1 EPB41 SACK1H ZC2HC1C PPP1R13B SLC39A11 KCNQ4 IFI30 SH2D5 LAMA1 TSC22D2 YAF2 CLCF1 CARS2 CYB5D1 HIVEP2 CFAP58 CAPN5 DHX34 BEX3 OLFML2B AURKAIP1 SNX25 SPTLC2 SLC35F5 SORBS2 SMOC1 SLC18B1 MIGA2 P4HA3 CEMIP2 RFX3 STX1A MT1X VMP1 DIPK1A C7 FBXO30 PLEKHB2 ATP9A EFHD2 UBN1 RAPGEFL1 ATP7B ARHGAP26 PDK4 GOLM1 CCNG1 ITGB8 TMOD1 HSP90AA1 ATP13A3 HDHD2 NAT10 P4HB CSF1 CDC42BPB HEG1 NOD1 USP11 RGPD5 CLIC6 MED27 TMED5 RASAL2 PLAGL1 AKAP7 ABCC4 C1GALT1 MAN2C1 RPS6KA5 ZNF26 PRPF8 VANGL1 CPEB4 TRMT2A IRAK2 ZNF763 TRIB1 ATP6V1A PRPF40B MMP3 CSMD2 B3GAT3 STRIP2 CYB5R5 KLHL21 APAF1 UPF3A AKIRIN2 OSTM1 COXFA4L2 MAIP1 EDEM3 CALM3 BCL2L11 NRP2 ZSWIM4 JPT2 ARAP2 INPPL1 GPRIN3 NINJ1 KIF21B TNRC6A RGPD8 PGM2L1 ADCY4 LAMB1 TAB3 SERTAD1 CFAP43 CLXN MTF1 PDS5B CHST1 SUPT5H CHST11 TRIM37 CEP72 SBNO2 NPC1 VSIG10 TRIM6-TRIM34 FOXO3 NOTCH1 FBXO33 ANKHD1 LRRC39 DRC11 HIPK2 OAZ2 THEMIS2 GGT5 NEURL4 BEST1 PCNX1 IER2 MCM3AP DLX4 HEBP1 ARF3 KCNQ5 WBP1L PRPF19 UBE2Z ARHGEF6 MARCHF3 CDIP1 TMEM63A ADD1 DGCR2 ITGA9 CRELD1 EPAS1 DISC1 TPP1 PHLPP2 TMT1A USP20 PLEKHJ1 WIPF2 STAB1 KIFC2 ARL6IP1 RHBDF2 KDM2A SGPL1 TMEM44 USP24 AVL9 SLC49A3 SMYD5 SOCS3 ATP13A1 NBPF19 LYNX1-SLURP2 STAT2 WDFY2 PLXDC1 TBX3 RBM14 ZFP36L1 MDN1 PPP1CA SLC24A3 PARD6B MAP1B AFF4 TNFRSF14 KLHL23 DRC4 MID2 NBPF26 FZD5 GRHL1 FZD7 SLC30A1 RAD54L2 HEXIM1 UTP4 COX17 ZNF485 NOX4 TMSB10 HMGA2 SETD6 STIMATE-MUSTN1 ZFP36 LRP5 STK10 ZNF808 LRP4 IL18BP ZFAND3 WNK1 TRIM25 CSNK1G1 UCP3 IFITM10 TTC38 RSPO3 SCO1 SYNJ1 NOMO3 MVB12B CCDC50 CDS1 FBXO10 FLVCR2 HK2 SERPINB9 BIRC7 MRS2 PCBP3 MYOM3 CYB561 FBXL2 CTR9 ELMO2 MGAT4B MARCKSL1 DCAF7 CTC1 CDH5 KMT2C SERTAD3 HSD17B3 PEX19 NBPF10 PHF1 NOP2 FAM186B SZRD1 JMJD7-PLA2G4B SLC25A44 NEK6 FAM124A IKZF4 KIAA0319L IER5L OTUD4 GRIN3B
